Source: Rummagene, which extracts columns of genes from supplementary tables. Genes are given as human symbols even where the study used another organism, and not in the table's order.

Genes (5): ATR, C1S, CRLF2, LRP1B, TP53
Column: fonc-16-1680523.nxml-Table_1-Gene

Paper: PMC12890615
